Paper: PMC8087997
Source: Rummagene, which extracts columns of genes from supplementary tables. Genes are given as human symbols even where the study used another organism, and not in the table's order.

Column: CTM2-11-e402-s005.docx-1-Gene
Caption: immunofluorescence staining and flow cytometry analysis used in this study are listed in Table **S1**  Supporting Information  Click here for additional data file
Genes (9): ALKBH5, FGF18, FTO, METTL14, METTL16, METTL3, SKP2, WNT5A, WTAP
